Paper: PMC7011550
Source: Rummagene, which extracts columns of genes from supplementary tables. Genes are given as human symbols even where the study used another organism, and not in the table's order.

Column: 12920_2020_669_MOESM1_ESM.xlsx-Supp_Table_1-Gene
Caption: for clinical resequencing of genomic loci associated with dyslipidemia and related metabolic traits [4, **1**]  Additional file 1: This additional file contains four supplemental tables, each in its own labelled tab. Table S1. Contains a description of each gene on the LipidSeq panel and what disorder or trait it is related to, as well its chromosmal coordinates. Table S2. Contains information on our phenotypic categorization of samples that have been sequenced using the LipidSeq panel design. Table S3. Contains annotated information on every unique variant we have identified from our entire cohort. Table S4. Contains a subset of annotated variants with CADD PHRED scores greater than or equal to 20
Genes (56): GPIHBP1, HNF1B, LIPG, DYRK1B, CAV2, HNF4A, PPARG, ZMPSTE24, BLK, PDX1, CEL, WRN, GCK, STAP1, AKT2, KLF11, APOC3, LMNA, PNPLA2, CETP, NPC1L1, APOA5, AGPAT2, CAVIN1, TRIB1, LDLR, LIPC, GPD1, PLIN1, BSCL2, LMNB2, LPIN1, LIPA, PAX4, NEUROD1, ANGPTL3, APOC2, INS, LDLRAP1, KCNJ11, LIPE, SCARB1, MTTP, ABCC8, ABCA1, SAR1B, LCAT, ABCG5, CAV1, CIDEC, HNF1A, POLD1, LMF1, APOA1, ABCG8, LPL

Column: 12920_2020_669_MOESM1_ESM.xlsx-Supp_Table_3-Variant_Annotation
Genes (156): TOP1, SLC12A4, ST3GAL4, PABPC4, LDLR, COQ2, WRN, AGPAT2, EFCAB13, INHBC, SH2B3, GPD1, CTSA, TRMT10A, LMF1, LIPC, HAVCR1, F5, F2, R3HDM1, NUTF2, C12orf43, CMIP, ANGPTL4, DOCK7, SCARB1, PLEC, MFN2, GALNT2, PCIF1, LDLRAP1, FADS2, NEUROD1, SBNO1, TRPS1, LMNA, APOC3, SLCO1B1, ZPR1, HNF1B, ZHX3, PLIN1, FADS1, KCTD10, CAV1, JMJD1C, KCNJ11, CETP, DOCK6, ARL15, CAVIN1, AFF1, TTC39B, BSCL2, CEL, APOE, UBE2L3, GPIHBP1, BLK, GPAM, NAT2, SPTY2D1, PCSK9, PLTP, LCAT, DYRK1B, APOA5, R3HDM2, PURG, AMPD1, ABCG1, TRIB1, PINX1, RAB3GAP1, FUT2, ABCA1, FRK, PYGM, STAP1, UBASH3B, MTTP, CREB3L3, NYNRIN, HNF1A, RAF1, HPR, PHACTR1, INS-IGF2, XKR6, MYLIP, SLC39A8, KLF11, LMNB2, APOC2, CELSR2, PNPLA2, NPC1L1, APOA4, CAPN3, GNG3, ABCG5, MTARC1, MMAB, TYW1B, POLD1, MLXIPL, SORT1, COBLL1, TCF7L2, PPARG, CAV2, SLC22A1, ABCG8, MRAS, STARD3, DNAH11, FTO, APOA1, SMARCA4, APOB, SLC22A8, CZIB, LIPG, PDX1, PPARA, BAZ1B, HFE, CIDEC, CYP2D6, HMGCR, PAX4, PLA2G6, MIA3, EVI5, HLA-DRA, LPL, ABCC8, LIPA, GCK, ABCA8, GCKR, LIPE, SUGP1, AKT2, CPT2, FRMD5, MACO1, HNF4A, WDR12, PSKH1, PGS1, SAR1B, ZMPSTE24, LPA, EMD, LPIN1

Column: 12920_2020_669_MOESM1_ESM.xlsx-Supp_Table_4-Variant_Annotation
Genes (84): MTTP, SLC39A8, APOA5, MFN2, APOC3, HFE, CAV2, MYLIP, GALNT2, ZMPSTE24, TRIB1, CAVIN1, PLTP, APOB, PNPLA2, FTO, AGPAT2, AMPD1, LMF1, ABCG1, PDX1, GCKR, AKT2, KCNJ11, APOC2, STAP1, CETP, HNF1A, CTSA, PCSK9, CAV1, EFCAB13, LPA, SLC12A4, LPL, PPARA, NPC1L1, PLIN1, LPIN1, GCK, CEL, GPD1, PPARG, SCARB1, SLCO1B1, APOA1, LIPC, CYP2D6, CREB3L3, APOE, JMJD1C, LIPG, SH2B3, KLF11, LIPE, GPIHBP1, ABCG8, BSCL2, WRN, FUT2, APOA4, ABCA1, HNF1B, ABCC8, POLD1, SAR1B, LDLRAP1, LMNA, NEUROD1, DOCK6, LIPA, ABCG5, PURG, BLK, HNF4A, CIDEC, DNAH11, MLXIPL, PAX4, LMNB2, LDLR, LCAT, SORT1, DYRK1B
